Paper: PMC5593157
Source: Rummagene, which extracts columns of genes from supplementary tables. Genes are given as human symbols even where the study used another organism, and not in the table's order.

Column: ParachoniakMCS000778.nxml--Gene
Caption: was the only detected alteration among several (19) genes involved in the PI3K/AKT/mTOR pathway (**Table 3**)  Summary of phosphoinositide 3-kinase (PI3K)/AKT/mammalian target of rapamycin (mTOR) pathway genes analyzedMTORRPTORRICTORAKT1AKT2AKT3HRASIGF1PIK3C2GPIK3C3PIK3CAPIK3CGPIK3R1PIK3R2PTENSTK11TSC1TSC2TP53
Genes (19): AKT1, AKT2, AKT3, HRAS, IGF1, MTOR, PIK3C2G, PIK3C3, PIK3CA, PIK3CG, PIK3R1, PIK3R2, PTEN, RICTOR, RPTOR, STK11, TP53, TSC1, TSC2

Column: supp_mcs.a000778_Supplemental_Table1.xlsx-236_genes_coding_exons-ABL1
Caption: Supplemental Material
Genes (29): AKT1, AKT2, AKT3, ALK, APC, AR, ARAF, ARFRP1, ARID1A, ARID2, ASXL1, ATM, ATR, ATRX, AURKA, AURKB, AXL, BAP1, BARD1, BCL2, BCL2L2, BCL6, BCOR, BCORL1, BLM, BRAF, BRCA1, BRCA2, BRIP1

Column: supp_mcs.a000778_Supplemental_Table1.xlsx-236_genes_coding_exons-BTK
Caption: Supplemental Material
Genes (29): CARD11, CBFB, CBL, CCND1, CCND2, CCND3, CCNE1, CD79A, CD79B, CDC73, CDH1, CDK12, CDK4, CDK6, CDK8, CDKN1B, CDKN2A, CDKN2B, CDKN2C, CEBPA, CHEK1, CHEK2, CIC, CREBBP, CRKL, CRLF2, CSF1R, CTCF, CTNNA1

Column: supp_mcs.a000778_Supplemental_Table1.xlsx-236_genes_coding_exons-CTNNB1
Caption: Supplemental Material
Genes (27): DAXX, DDR2, DNMT3A, DOT1L, EGFR, EP300, EPHA3, EPHA5, EPHB1, ERBB2, ERBB3, ERBB4, ERG, ESR1, EZH2, FANCA, FANCC, FANCD2, FANCE, FANCF, FANCG, FANCL, FBXW7, FGF10, FGF14, FGF19, TENT5C

Column: supp_mcs.a000778_Supplemental_Table1.xlsx-236_genes_coding_exons-FGF23
Caption: Supplemental Material
Genes (28): ADGRA2, FGF3, FGF4, FGF6, FGFR1, FGFR2, FGFR3, FGFR4, FLT1, FLT3, FLT4, FOXL2, GATA1, GATA2, GATA3, GNA11, GNA13, GNAQ, GNAS, GRIN2A, GSK3B, HGF, HRAS, IDH1, IDH2, IGF1R, IKBKE, IKZF1

Column: supp_mcs.a000778_Supplemental_Table1.xlsx-236_genes_coding_exons-IL7R
Caption: Supplemental Material
Genes (28): INHBA, IRF4, IRS2, JAK1, JAK2, JAK3, JUN, KDM5A, KDM5C, KDM6A, KDR, KEAP1, KIT, KLHL6, KRAS, LRP1B, MAP2K1, MAP2K2, MAP2K4, MAP3K1, MCL1, MDM2, MDM4, MED12, MEF2B, MEN1, MET, MITF

Column: supp_mcs.a000778_Supplemental_Table1.xlsx-236_genes_coding_exons-MLH1
Caption: Supplemental Material
Genes (27): KMT2A, MPL, MRE11, MSH2, MSH6, MTOR, MUTYH, MYC, MYCN, MYD88, NF1, NF2, NFE2L2, NFKBIA, NKX2-1, NOTCH1, NOTCH2, NPM1, NRAS, NTRK1, NTRK2, NTRK3, NUP93, PAK3, PALB2, PAX5, PBRM1

Column: supp_mcs.a000778_Supplemental_Table1.xlsx-236_genes_coding_exons-PDGFRA
Caption: Supplemental Material
Genes (29): PDGFRB, PDK1, PIK3CA, PIK3CG, PIK3R1, PPP2R1A, PRDM1, PRKAR1A, PRKCI, PRKDC, PTCH1, PTEN, PTPN11, RAD50, RAD51, RAF1, RARA, RB1, RET, RICTOR, RNF43, RPTOR, RUNX1, SETD2, SF3B1, SMAD2, SMAD4, SMARCA4, SMARCB1

Column: supp_mcs.a000778_Supplemental_Table1.xlsx-236_genes_coding_exons-SMO
Caption: Supplemental Material
Genes (25): CCN6, SOCS1, SOX10, SOX2, SPEN, SPOP, SRC, STAG2, STAT4, STK11, SUFU, TET2, TGFBR2, TNFAIP3, TNFRSF14, TOP1, TP53, TSC1, TSC2, TSHR, VHL, WT1, XPO1, ZNF217, ZNF703

Column: supp_mcs.a000778_Supplemental_Table1.xlsx-19_genes_rearrangements-ALK
Caption: Supplemental Material
Genes (18): BCL2, BCR, BRAF, EGFR, ETV1, ETV4, ETV5, ETV6, EWSR1, KMT2A, MYC, NTRK1, PDGFRA, RAF1, RARA, RET, ROS1, TMPRSS2
